Paper: PMC7814060
Source: Rummagene, which extracts columns of genes from supplementary tables. Genes are given as human symbols even where the study used another organism, and not in the table's order.

Column: 41419_2020_3380_MOESM1_ESM.doc-2-Gene
Caption: described previously25. Immunoprecipitation was achieved by incubating the cell lysates with anti-p53 monoclonal antibody (sc-**1**)  Supplementary data
Genes (10): GAPDH TCEAL1 KDM4A BBC3 GADD45A MDM2 KDM3A KDM4C KDM4D KDM4B
